Paper: PMC12772670
Source: Rummagene, which extracts columns of genes from supplementary tables. Genes are given as human symbols even where the study used another organism, and not in the table's order.

Column: media-1.pdf-2-General_Panel
Genes (19): CCR6, CCR7, CD14, CD19, CD2, CD24, CD27, CD28, CD33, CD34, CD4, CD63, CEACAM8, CXCR5, ENPP3, FCGR1A, IL7R, NCAM1, PTPRC
